Source: Rummagene, which extracts columns of genes from supplementary tables. Genes are given as human symbols even where the study used another organism, and not in the table's order.

Genes (194): SH3GLB1 TKT TST HSPH1 IRS2 C2 RRAGC SORBS1 TIMP1 NDFIP1 ANXA1 IGF1 EPRS1 CYP2E1 AOX1 NDRG1 P4HA1 C3 CCNI ANXA5 MGST3 SREBF1 BMI1 NFKBIZ DEFB1 GTPBP4 TCP1 POSTN S100A10 HTATIP2 PLTP FMR1 ASNSD1 CLU GATM CD74 DYNLL1 RAB4A ZSCAN21 BCKDHB PTK2B GPD2 TNFRSF21 TNFRSF1B ANGPTL4 ALDH9A1 PTPN1 PDCD6IP SLC2A2 LDLR ACLY GSN KLF10 ZIM2 LTA4H PRDX4 SMARCA2 PCK1 IL6 ADM GSTM3 NR2F2 LGALS1 CDC50A CD14 MGLL HMGCS1 NFKBIA NUP54 CAP1 SOD2 SERF2 PDK4 NNT GTF3A TUBB6 LUM FH EIF4A2 CPT1A AGT HDLBP DNAJB11 SCD PCYOX1 PLA2G12A DHRS7 SPARCL1 VAMP3 SERPING1 ALAS1 APOBEC1 CFB MRPL33 PIK3R1 B2M CSAD ADIPOQ THRSP NDUFS5 RETN RBP4 TUBB2A SERPINA1 FABP4 LPCAT3 PPID MEST PTP4A2 DRAP1 ACSL1 SERPINE2 HSPA5 XDH LMNA FNDC3A C1QBP NFIL3 IAPP CTSV LGALS3 SOCS2 CLTB SC5D ATP6V1D LBP LPIN1 CAT PTDSS1 ACYP2 SLC38A2 SLC2A4 RASA1 SERPINE1 RELA VEGFA NME1 LGMN BSG ATF3 NARS1 MAPK9 TSR1 TXNIP S100A4 MT1X ATP2A2 CTSS HPRT1 ACSL5 APLP2 IRS1 RAB2A CEBPB LRP10 LPL UBE2G1 SPARC GPX2 ACADL COL4A1 LATS2 ADRB3 MAPK1 IFRD1 NR1D2 NOCT PKM MAN2A1 ABCC9 RAB21 HSD11B1 PTGES SERPINA12 FAAP20 MCEE ENPP2 IARS1 SGK1 VPS41 KDELR3 CSTB HNF1B CFD HFE AKR1B10 VCAM1 MED1 LARP4B FASN TSC22D1 TAGLN YIPF5 AZIN1
Column: 1471-2164-9-310-S2.xls-candidate_genes-Mapping_3
Caption: The thirty genes with highest scores are listed in Table **2**  Additional file 2Candidate genes. A tabular version of the web tool data for the T2DM candidate gene list of 213 genes  Click here for file

Genes (127): C2 PRDX4 XDH ZSCAN21 CSAD ANXA1 GSN NFIL3 NDFIP1 SERF2 CFD PTP4A2 HMGCS1 KDELR3 TCP1 C1QBP NUP54 CCNI TKT DHRS7 SH3GLB1 GATM GTF3A FAAP20 PLA2G12A LRP10 CTSS MGLL TSC22D1 SPARCL1 EPRS1 CAP1 ALDH9A1 DNAJB11 MEST LPCAT3 LUM BMI1 RAB21 GTPBP4 MAN2A1 SLC38A2 NDUFS5 SC5D LPIN1 APLP2 APOBEC1 ATP6V1D HPRT1 P4HA1 RELA LTA4H ANXA5 SERPINE2 ACYP2 PDK4 TUBB2A TIMP1 PTGES GSTM3 NOCT VPS41 TNFRSF21 DYNLL1 CLU NARS1 CFB UBE2G1 MT1X MCEE PPID RRAGC DRAP1 THRSP TAGLN LGMN COL4A1 NDRG1 PDCD6IP LGALS3 CSTB MGST3 BCKDHB HTATIP2 HSPH1 PCYOX1 S100A4 LBP SERPINA1 BSG C3 VAMP3 YIPF5 NNT CLTB ALAS1 ASNSD1 LGALS1 RAB2A FMR1 TST SERPING1 SPARC DEFB1 CD74 AZIN1 IARS1 FNDC3A LATS2 NME1 PTDSS1 SCD SGK1 TUBB6 ANGPTL4 HSPA5 MRPL33 LARP4B HDLBP NR1D2 KLF10 POSTN CDC50A IFRD1 TSR1 ZIM2 S100A10
Column: 1471-2164-9-310-S2.xls-previously_unannotated-Mapping_3

Genes (27): SCD LPIN1 NOCT LGMN NNT HSD11B1 PDK4 CSTB HSPH1 ADIPOQ AGT ACSL5 SOCS2 SC5D SERPINE2 SOD2 ALDH9A1 PIK3R1 ACADL ATF3 LGALS1 SLC2A2 SERPINA1 SPARCL1 MT1X SORBS1 CFD
Column: 1471-2164-9-310.nxml--HUGO
Caption: The thirty genes with highest scores are listed in Table **2**  Top thirty T2DM candidate genes (out of 213)SERPINA1PDK4CSTBADIPOQAGTLGALS1SERPINE2MT1XSCDNNTHSD11B1ATF3CCRN4LLGMNCFDHSPH1SORBS1SPARCL1ACSL5SC5DLPIK3R1ACADLSOD2SOCS2ALDH9A1LPIN1SLC2A2

Paper: PMC2515154
